Source: Rummagene, which extracts columns of genes from supplementary tables. Genes are given as human symbols even where the study used another organism, and not in the table's order.

Genes (12): ATRX CIC FUBP1 IDH1 IDH2 MET NF1 NOTCH1 PIK3CA PTEN RB1 TP53
Column: research.1014.f1.docx-2-Table_S3_Validated_somatic_mutants_from_exome_sequencing_of_the_gliomas

Paper: PMC12686340
